Gene lists read by software from the paper's tables and supplementary files (Rummagene). Names were converted to human gene symbols, whatever the organism studied; row order is not kept.

Genes (9): VWF, CD2, CD14, CD3D, CDH1, MYH11, PTPRC, CD68, CD3E
Column: mmc1.pdf-5-ACTA2

Genes (16): CD79A, CXCL3, S100A8, IL1B, HMOX1, CD74, CLEC9A, C1QA, FCER1A, CD1C, STMN1, MKI67, FCGR3B, MS4A1, FMN1, XCR1
Column: mmc1.pdf-11-HOPX

Genes (11): CX3CR1, FCGR3A, KLF2, ICOS, GZMK, CD247, IL7R, KLRD1, CD4, CD8B, CD8A
Column: mmc1.pdf-13-Unnamed_12

Genes (34): TMEM196, DNAH9, FABP4, RGS6, CCL21, RGS5, MKI67, PDGFRA, VWF, MMP11, CIMAP3, TPPP3, BIRC5, SEMA3G, PECAM1, CD3D, RERGL, EPCAM, MUSTN1, SELP, CDH1, MCAM, C7, BMX, FOXJ1, ACKR1, DPT, IGFBP3, CD3E, SCN7A, TOP2A, TNC, PTGDS, NEBL
Column: mmc1.pdf-16-DES_Percentage_of_colocated_cells

Genes (23): CX3CR1, XCL1, GNLY, MS4A1, CTLA4, PCDH9, XCL2, CXCL3, LYVE1, CD8B, HOPX, GZMK, FOXP3, NCAM1, FMN1, ICOS, IL2RA, STMN1, SLC4A10, IL4I1, IL7R, HMOX1, CD8A
Column: mmc1.pdf-17-CD4_HMOX1

Genes (10): APOE, TPSB2, C1QA, CLEC9A, C1QB, KIT, S100A9, S100A8, FCER1A, CD1C
Column: mmc1.pdf-18-CD74_HMOX1

Genes (55): GLIS3, COXFA4, ICAM1, C11orf96, CLIC4, DCN, ASAP1, HIPK2, DDX21, ADAMTS9, COL4A1, ABL2, TRIO, HIVEP2, COX6C, COX7C, KDM6B, SOD2, LDHA, SFRP4, RASAL2, JUN, TM4SF1, ARHGAP26, ATP13A3, ETS2, NRIP1, ATP1B3, FNIP2, H2AZ1, LUM, FNDC3B, CCL2, PITPNC1, YBX3, LGALS1, ATP1A1, TXNIP, IER2, PALM2AKAP2, ADAMTS4, MT2A, MCTP1, ZFAND3, EIF4A1, LMNA, NAV2, EMP1, ATP5F1E, CEMIP2, NFKBIA, COL4A2, CDK17, FOS, SAT1
Column: mmc2.xlsx-S4-Supplementary_Table_4_DEGs_in_all_cells_between_CTRL_and_NGAM_patients_based_on_scRNA-seq_related_to_Supplementary_Figure_2h

Genes (142): MAP3K20, EPS8L1, CDHR4, TAF1D, KCTD3, NHEJ1, NR4A1, CRACR2B, TMEM234, PTPRM, TOB1, APOL4, GMNN, C16orf89, LONRF1, TOB2, SGK1, EGR1, NAMPT, BTN3A2, PGGHG, SH3BP5L, ZMIZ2, PRRC2C, ATP13A3, SIN3A, PTGS1, ZNF331, THBS1, RAD23B, SMAD5, TACSTD2, EIF3E, TSPYL5, SCAF4, TFAP2C, TRAM1, TNRC6C, RBP1, DLEC1, DNAJB13, DES, RPS23, BTNL9, BTG2, ARL5A, DUOX1, FOSB, RNF183, IFI35, CEP104, LMO4, TMEM101, FSAF1, CTNNAL1, MXI1, UBXN11, KLF9, ABCC1, PHLDA3, LRPPRC, VIM, RBM6, PHF5A, RUBCNL, JUND, INPPL1, PRSS23, RAB36, HEG1, DNAJC21, UBE2K, RHEX, ZBTB38, DUSP2, POLA1, LRRC71, BCL2, TFAM, TXNL4B, REC8, ADCY4, KLF10, TBC1D1, TOMM5, ABI2, B4GALNT3, RHOB, ADAMTS1, CFAP298, TNFRSF25, JUNB, AKAP19, BTBD3, MED17, THSD4, CFAP100, GINM1, DUSP1, MAPDA, CMC2, CCDC47, PLXNB1, G3BP2, ALDH7A1, S1PR3, FABP5, VNN1, FOS, PDPN, SLC25A29, DNAAF1, ARRDC4, RASSF1, ARMCX3, GAS7, BTF3, OSTM1, PER1, NR2F2, SERTAD1, DRC3, CCDC40, ZNF486, CFAP157, CD68, SPATA17, CYTH2, RAD54B, ANKS1A, MRPS28, FN1, UTP4, SPAG17, TRIM11, RNPEP, CFAP45, MS4A8, PGR, ITGB4, ZFP36, TMEM245
Column: mmc2.xlsx-S5-Supplementary_Table_5_DEGs_in_all_samples_between_ectopic_and_eutopic_endometrial_glands_of_adenomyosis_patients_based_on_Geo-seq_related_to_Supplementary_Figure_5f

Genes (217): SIPA1L1, UQCR10, CYTH1, SOS2, CD3D, HLA-C, SRSF2, TXNIP, BTBD9, GRK5, CD3E, MZT2B, PPP2R5C, PCNX1, UBL5, CTSC, CXCR4, COX8A, ARL6IP5, FKBP5, FAM177A1, ZSWIM6, APRT, ITM2B, CCL5, LDHB, DAD1, MYL12A, USP47, COX6B1, EEF1B2, IL32, CCNH, CORO1A, ATP5ME, PGAP1, CCSER2, CREM, ATP6V0C, PLAAT4, COX4I1, CD3G, FOS, OGT, INPP4B, CRIP1, SNX9, FAU, NDUFA3, CKLF, EZR, TPM2, H4C3, GRAMD1B, CBLB, GPSM3, FBXO34, TGFB1, NDUFA13, ZFP36L2, RNF149, CAMK1D, BACH2, FOXO1, PSMB9, HSPH1, AFF1, CDK17, SIK3, ZHX2, AKAP13, PSME1, ATP5MF, RASA1, NDUFA1, ITGB2, EML4, EIF3K, FNBP1, SFRP4, GZMA, GMFG, SH3BGRL3, ATP5MC2, SRGN, BCL2, IL2RG, DUSP16, ZC3HAV1, HSPA6, MBNL1, CMIP, GSPT1, PSME4, SELENOK, GPCPD1, RACK1, SYTL3, UBA52, ARID5B, OST4, ATXN1, SCGB1D2, PPP3CC, COXFA4, RFTN1, SETD2, FOSB, ITGAV, PARP8, PPP1R16B, PFN1, RALGAPA1, CELF2, PPP1CB, ANXA1, GAB2, PITPNC1, BRAF, SARAF, TSC22D3, ARPC1B, KIF13B, MPZL3, FAM107B, KRTCAP2, CLIC1, JUN, ARHGAP15, TMSB10, ATP1B3, ARHGAP26, EEF1D, GIMAP4, CD44, PBX4, EEF1G, DNAJB1, CD52, SON, ELOB, IER2, ZNF331, CRYBG1, CD69, STAT4, TMA7, AKT3, FTH1, BTG2, CNOT6L, SSR4, LMNA, ACAP1, HCST, TOMM7, PDE4B, COX7C, EIF4A1, HSPD1, FILIP1L, ITK, VIM, BICDL1, DUSP1, FYN, ARPC3, PDE3B, PFDN5, RGCC, STK4, METRNL, ATP5F1E, CEMIP2, MT2A, RNF213, ABLIM1, SOD2, S100A10, TAGLN, GIMAP7, IL7R, CYBA, SYAP1, JUND, COX6C, LY6E, CDC42SE2, CMSS1, NFKBIA, NR3C1, TAGLN2, PSME2, SKAP1, FYB1, SMCHD1, ACTA2, MAML2, ATP2B4, ATP5IF1, FOXP1, UQCR11, ZFP36, HLA-A, HLA-E, ELL2, MECP2, LTB, IQGAP2, RAC2, GLUD1, WFDC2, S100A4, DDIT4, ACTB, MIF, CD2
Column: mmc2.xlsx-S7-Supplementary_Table_7_DEGs_in_CD4_T_cells_between_CTRL_and_NGAM_patients_and_between_NGAM_and_GTAM_based_on_scRNA-seq_related_to_Figure_3f

Genes (77): MT2A, LGALS1, CACNA1D, HMGB1, COX6C, SGIP1, ATP5F1E, ADAMTS4, NDUFS5, CRYAB, ATP1B3, CD44, SLIT3, NR2F2, SPARC, HIPK2, MT1A, EIF4A1, SLC7A5, JUN, PDK4, ACTG1, SYNPO2, RASAL2, KDM6B, ASAP1, PTPN1, COL1A2, MEF2C, ZFP36, MGP, CRISPLD2, GSTP1, EBF1, CRIP1, CCL2, LRRFIP1, CEBPB, ACTA2, GUCY1A1, IER3, ELL2, IFI27, EGR1, GUCY1A2, EMP1, MDK, GLIS3, COL3A1, GJA4, THY1, YBX3, SLC3A2, CEBPD, PITPNC1, SELENOW, FOS, INPP4B, DDX21, NOTCH3, LARGE1, TXNIP, NUCKS1, MYL12A, DLC1, COL1A1, TMSB10, C11orf96, IER2, SOD2, HSP90AB1, ADAMTS9, EDNRB, LDHA, NFKBIA, MYL9, KANK2
Column: mmc2.xlsx-S8-Supplementary_Table_8_DEGs_in_pericytes_between_CTRL_and_NGAM_patients_based_on_scRNA-seq_related_to_Figure_4f

Genes (651): TGFBR3L, CELF2, NFIB, MXRA5, AKR1E2, MOB3B, AFAP1L2, TSPAN11, WNT5A, ZNF700, PTCH1, PRTFDC1, ITGA7, TRO, LAMB1, ZFPM2, MEGF6, PRSS23, SLC22A4, TMEM37, SH3BGRL3, BEX2, CCDC136, COL4A6, CLIP1, GABRQ, ATF3, SUPT6H, ZNF32, SEC11C, PAEP, WNT2, COL23A1, ABTB2, CDC40, DDOST, EDNRA, NDC80, VSIG10L, ZCCHC18, PDGFC, MAGED4, NSG1, KCNAB3, EXT1, ANKRD34A, SLC4A3, C7, KRT13, PDLIM1, MYO9B, CCBE1, PMEPA1, COX10, NPM2, NES, RAP1GAP2, COLEC12, BGN, EGR1, CALD1, REV3L, ENOSF1, RGS12, GNG4, TIPARP, EIF2S3B, APOE, SGPP1, ASIC2, NEXN, GALNT16, IGFN1, PDE1C, CAPNS1, HID1, PHF13, VWA1, DCTN1, COQ10A, PGR, TGFB2, HES6, BMPER, TCEAL9, FAM161B, MAEA, SLC39A6, ADPGK, LAMA4, SMOC2, CDR2L, ZBED1, PODN, ARMCX5-GPRASP2, MYH9, MYRF, NTN1, PRKCB, PTPRE, RIPOR3, S1PR3, MFAP5, TNFRSF12A, TPM2, TMEM200C, ADIRF, TCF23, ITPRIPL2, PTH1R, TMEM158, ITGA11, MSANTD4, NINL, PEG10, SAXO2, CDC42EP1, AQP11, ZNF532, SDE2, BCAN, SMIM10L2B, COL4A4, PTGER3, MARCKSL1, HSPB6, ZNF888, SYT1, DPYSL4, NIPAL3, PIR, CCDC81, TBX3, JMY, PALMD, FLNB, GRIA2, CLDN8, FAM117B, HAP1, PRXL2A, KLHL13, MYADM, NUDT11, BOC, FOXL2NB, HTR3D, PPP1R21, B4GALNT4, FGL2, EMID1, NR4A1, ALDH1B1, PRICKLE2, TMEM200A, SYNM, TPST1, CRB1, GRK3, TMEM132C, TXNRD1, SLMAP, B3GALT2, DCN, GDNF, ESR1, SDF4, GJA3, LOXL4, UGP2, KCNK3, TYW2, TM2D3, CDH11, ANKRD29, TFAP2C, ASPH, UBE2T, FOXL2, RAB3C, CA3, EGLN1, ASIC3, KLHL23, ZNF669, BEND3, OGDHL, SELPLG, IL17RB, PXMP2, SAMD3, ZNF10, CYFIP2, CDCA7, BCAS1, PPP1R3B, KRTAP2-2, PYCR2, COL1A2, BHMT2, KRT19, TMEM42, TENM3, MST1R, FN1, DTNB, GNLY, ING1, CALM3, TSC22D1, RRAS, USP31, LRRC20, SH3BGRL2, GNB5, TNS1, MYOM1, BEX1, RYBP, DNAL4, ZNF516, TRIM43, B3GALT5, RMND5A, ZNF185, IL17D, TMEM178B, MT1F, ZFP36, TACR2, SOCS6, MTCL1, IGSF3, S100A6, PCDHGB6, PROCR, TIPE3, MEDAG, ODC1, RTL1, CRYL1, ARRDC4, AKR1C2, CLCN2, PKM, PARD6G, RIN2, SOCS1, WLS, CEP295NL, SULF1, SLIT2, STRA6, MAML1, TNFRSF19, YDJC, OPTN, GLA, SDSL, DTX4, SALL1, ERV3-1, SALL2, HIGD1B, PRLR, RASSF3, CSRP1, AQP8, MORN2, PRDM1, ARNT2, KRTAP2-1, IGF2, MOSPD1, PRKAB2, PCP4, TAGAP, KCNN2, MUC1, RSPO1, GLCCI1, SMIM8, ITM2C, PIM3, SMIM3, NRXN3, WNT5B, SLC35E2B, NDN, ZMYM1, BRINP1, LIMS1, MCM7, METTL23, FRAT2, ASB5, FZD2, MRPS6, IRF4, DERL3, PLTP, CPXM1, WFDC1, CPE, TTLL7, CLDN10, SPECC1, ABCB8, PDLIM5, ATXN7L1, HAND2, CHST2, STAT3, FKBP1B, FOS, PABPC1L, CHST11, VPS37D, RAB36, ZCCHC12, CAVIN3, ZNF354C, RANBP10, AOC3, ROPN1B, CDKL3, PCDHAC1, RND3, AHR, SERTM1, PGD, LSAMP, HOXA11, PLPP2, CFH, TRAPPC1, SFRP2, LDB3, RAP2C, KLHL21, S100A11, CHPT1, TMEM35A, FCAR, MFGE8, SEMA5A, FBXL16, LRRC4B, GLI1, SEC61A2, HUNK, EMP3, MYO1B, PPP1R14A, MTERF1, COL14A1, AR, MCOLN3, PPP3CA, LAMB2, SAMD4A, SERTM2, TTC22, GTF2B, CD151, TMEM9, BMF, LEF1, CPXM2, THBS4, LEFTY1, FAAH, LAYN, TMEM203, HS6ST2, COX7A1, COL6A2, HOPX, N4BP3, TXNIP, EPB41L2, OCRL, SLC35F2, MOV10L1, STC1, SLC5A7, GDF15, SNED1, TSHZ2, NPTX1, FABP5, ENPEP, ACTC1, DCLRE1B, ADRA2C, IFNA8, SLC24A2, DUSP2, SP5, COL21A1, MVP, IRS1, TMEM176B, DCAF12, LRRC17, PARP4, MAPK8IP2, ITM2B, ARMC7, MXRA8, RGMA, CNTN1, PLN, DIPK1A, CAV2, MDK, MRGPRE, AKAP5, CBX8, KCNC4, PMP22, GAMT, PRPS2, TAMM41, IER2, COL15A1, TGM2, LMF1, GAS6, MAP1B, CERK, CTR9, CTSL, ZMIZ1, PGM2, ANXA1, TMEM140, CST3, SYNPO, UBE2E3, ASPHD2, PCP4L1, CCND1, PANX2, GJC1, NAB1, TET1, PLEKHB2, KCTD7, THBS2, SOX4, FAM229B, MAGED4B, SLC2A12, SUSD6, HSPA12B, S100A10, PRDM8, EMILIN2, NRIP3, NFIA, USF1, OLFML2B, KITLG, ABLIM3, CD9, VWCE, PPP1R9A, FAM124A, LTBP4, ZNF300, EHD2, CCT3, CYP2E1, MITF, SLC26A11, KCNN1, TRERF1, SHROOM3, CMTM3, G6PD, INO80E, ITGA9, EOGT, RASA1, TCEAL5, GNA12, B9D1, PTHLH, EFNA4, PCBP3, QSER1, TFEC, CAV1, GPR22, ASH2L, CHADL, GINS3, PGRMC1, BCL2, SCRG1, NMUR1, SCUBE2, RBP1, CABYR, FBXW9, PCDHAC2, EFNB1, MED11, CXCL12, AGPAT5, ID4, GNA14, CTIF, TRIM11, PSME4, IGFBP6, PENK, PMEL, PTPRN2, SLC22A3, IL2RG, DEFB129, THAP12, MROH7, SERPING1, SLAIN1, PSMC3IP, PDZRN3, EARS2, TINAGL1, GJB2, CD24, NNAT, DOLPP1, COL12A1, FAM89A, PTTG1, ITPR1, CFL2, DES, ARHGEF3, UBE2QL1, ROBO2, PLEC, SBSPON, AHNAK2, TNC, KCNK17, PHF5A, RARRES2, GDF7, NREP, COL16A1, FNDC10, SSC5D, COL8A1, NHS, FMOD, DPYSL3, PSD, SORBS1, SIK1, OSBPL1A, LRP10, TLR9, RCC1, MYO1C, CAPN6, VGLL3, RBM24, GPR137B, GLT1D1, TRMT61B, HEXD, DCBLD1, MIS12, THRB, PDE4D, PTGIS, CADM4, XCL2, C1orf198, TSPAN2, ASPN, GTF2IRD2, PDLIM3, SYT13, ADGRD1, CLDN1, PCDHB11, ANGEL1, ELN, EEF1AKMT1, DRC11, GFRA2, EPS8L1, KDM7A, SLC25A37, EFNB3, FILIP1, PTPRF, IGFBP1, GAL3ST3, HHLA2, PKD2, LANCL2, PPFIBP1, HMG20B, GDF10, HAPLN2, MGP, CFD, ZBTB38, PLP2, TNFAIP2, EHD3, CA12, ITGAV, ATP2B3, CELA2A, SLC39A13, SMS, NHSL1, CHDH, CAVIN1, SMO, FGFR1, ZFHX4, SPINT2, FBLN5, POLR2L, CRIM1, BLVRB, KLHL38, RTL8B, RASD1, HTR2B, GATA6, PLCE1, ZNF718, PODXL2, DMTN, MBP, KPNA2, GPR143, SLC25A25, SLC2A1, NR4A2, DAPP1, ULK3
Column: mmc2.xlsx-S9-Supplementary_Table_9_DEGs_in_all_samples_between_junctional_zone_and_outer_myometrium_from_adenomyosis_patients_based_on_Geo-seq_related_to_Figure_5a

Genes (142): MCTP1, CRIP1, ABL2, H4C3, JUND, GLS, ASXL1, HIPK2, SCGB1D2, HIVEP2, NFKB1, RASAL2, FOS, FNIP2, EMP1, MAFF, TM4SF1, SOX5, SOD2, HSPE1, NFKBIA, PALM2AKAP2, ADAMTS9, NDUFA1, COX6B1, ATP5ME, FNDC3B, ATP5F1E, HSPB1, CCL2, TRIO, SPAG9, SOCS3, PEAK1, PHLDA1, OTUD4, SFRP4, GNAS, ETS2, EIF4A1, NPAS3, CDK17, MAP1LC3B, NR2F2, COL4A1, SFPQ, PITPNC1, EID1, ICAM1, COL3A1, UQCR11, TXNIP, NDRG1, COX6C, PPP1R15A, WFDC2, DOCK4, SDCBP, DDX21, PNP, HNRNPC, NDUFA13, BAZ1A, IFRD1, PGR, ADAMTS4, PTGDS, MAST4, CLIC4, SSR4, KDM6B, ZSWIM6, CEMIP2, GLIS3, ATP13A3, DDX5, CDKN1A, HNRNPH1, DNAJB6, ATP1B3, COL1A1, SDK1, ESR1, PALLD, TUBA1B, NALF1, COX7C, COL1A2, DENND4A, CEBPB, ZBTB20, COXFA4, GEM, ARHGAP26, ZFAND3, EDF1, ASAP1, IER3, MZT2B, HSPD1, CEBPD, S100A13, MRTFA, NAMPT, ATP1A1, TMA7, TSC22D2, HSPA1B, C11orf96, COL4A2, FBLN1, ATP5IF1, MSN, SAMD4A, YBX3, INSIG1, UGCG, HSP90AB1, AKAP13, CD81, TAGLN, NRIP1, H2AZ1, SRSF2, PLEKHA5, YWHAG, MT2A, ELOB, VMP1, MDK, SIK3, HSPH1, USP12, EIF1, GSTP1, ZNF385D, HSPA1A, ATP5MC2, LMNA, LDHA, DNAJA1, JUN
Column: mmc2.xlsx-S10-Supplementary_Table_10_DEGs_in_all_cells_between_NGAM_and_GTAM_patients_based_on_scRNA-seq_related_to_Figure_6a

Paper: PMC13669925
